Paper: PMC11475927
Source: Rummagene, which extracts columns of genes from supplementary tables. Genes are given as human symbols even where the study used another organism, and not in the table's order.

Column: cancers-16-03252.nxml-Table_A6-Genes
Genes (14): CDK6, YWHAZ, HMGA2, CCND2, EGFR, KDR, MET, MYCN, PAX9, TP53, PTEN, CDKN2A, PTPRD, KIT

Column: cancers-16-03252.nxml-Table_A7-Genes; cancers-16-03252.nxml-Table_A8-Genes
Genes (6): KDR, CDK6, CCND2, MET, PAX9, HMGA2

Column: cancers-16-03252.nxml-Table_1-Genes
Genes (7): CCND2, MET, TCIM, HMGA2, CDK6, PAX9, KDR
